Paper: PMC10686791
Source: Rummagene, which extracts columns of genes from supplementary tables. Genes are given as human symbols even where the study used another organism, and not in the table's order.

Column: 716TabS1-S7.xlsx-Supplementary_Table_S1-Supplementary_Table_S1_Differential_expressed_genes_in_TE-1_cells_transfected_with_si-lincRNA-P21_than_in_si-NC-transfected_cells; 716TabS1-S7.xlsx-Supplementary_Table_S1-Unnamed_2
Genes (312): ABCA13, ABCC2, ABCC3, ABCG1, ABCG2, ACTBL2, ACTL8, ADAM12, ADAMTS2, ADAT3, ADRA2B, ADRB2, ADTRP, AGAP6, AGBL3, AGR2, AKR1B10, ALOXE3, AMH, ANKRD33B, ANXA1, AOC3, APOBR, ARC, ARHGDIB, ARL14, ARL5B, ASPG, ASTL, ATF3, AXIN2, BDNF, BHLHE40, BIRC3, BOC, BRIX1, BTBD19, BTBD2, BTG2, C10orf67, C15orf62, C17orf67, C2CD4C, C4B, CACNA1I, CAPN8, CCDC183, CD44, CDH5, CDKN2AIP, CES4A, CFAP43, CFI, CLDN1, CLDN4, CLEC2B, COL14A1, COL24A1, COL26A1, COL27A1, COL8A1, CORO6, CPNE7, CRB2, CRTAC1, CSF1, CSPG5, CSRNP1, CSRP1, CTRB1, CTRB2, CXCL14, CYP1A1, CYP1A2, CYP27B1, DACT3, DDX21, DDX39A, DHRS2, DIO2, DNAH12, DRP2, DUSP1, DUSP2, DUSP5, DUSP6, DYNLT4, DYSF, ECM2, EDN1, EDN2, EEF2KMT, EGR2, EGR3, EGR4, EMP3, ENTPD3, ENTPD8, ERLN, ERP27, ETV1, ETV4, EVA1A, EXOSC5, FOS, FOSB, FRAS1, FUOM, FYB1, GABRP, GDF15, GEM, GGT5, GGT6, GGTLC2, GLIS1, GLP2R, GLYCTK, GPR176, GPR19, GRAMD1B, GRIN2C, GRIN3A, GRIP1, GSDMC, HDAC9, HES1, HES2, HK2, HMCN1, HMG20B, HMMR, HRH1, HSPA12B, HSPB8, ID1, ID3, IER2, IER3, IER5, IGFBP5, IL7R, ILDR2, INHBA, ITPKC, IVL, JUN, JUNB, KCNK15, KCNMB4, KCNN3, KLHDC7B, KRT13, KRT17, KRT6A, KRTAP3-1, L3HYPDH, LBH, LCN2, LCNL1, LDHD, LDLRAD4, LRFN2, LRRC34, LRRIQ1, LSMEM1, LY6K, LYPD3, MAFF, MC1R, METTL1, MFSD2A, MGST1, MIX23, MMP23B, MNS1, MROH8, MRPL58, MUC1, MYH3, MYLK3, MYO7B, MYOZ1, MYPN, NCF2, NCR3LG1, NDUFAF4, NEK10, NEXN, NKX1-2, NKX3-2, NLGN3, NLRC4, NLRC5, NLRP6, NNAT, NNMT, NOL7, NOP2, NOS3, NR1D1, NR4A1, NR4A2, NR4A3, NRARP, NRG1, NRP1, NUP35, NUP88, OVOL1, P2RX2, P2RX5, PADI1, PAQR5, PCDHB12, PDE6B, PERM1, PHLDA1, PHOSPHO1, PIK3R5, PKD1L1, PKIB, PLA2G4C, PLAU, PLEKHS1, PLIN5, PRR22, PRSS35, PSG5, PSG9, PTGS2, PTPRR, RAD9B, RCAN1, RDH16, RHOB, RHOV, RIPK4, RND1, ROBO2, RPF1, RPL36A, RRP12, RRS1, S100P, SAT1, SCEL, SCRN2, SEMA3G, SHE, SLC17A7, SLC24A4, SLC25A25, SLC25A48, SLC2A3, SLC33A2, SLC34A3, SLC7A11, SLC7A2, SLC7A7, SMIM10L2A, SMIM10L2B, SMIM5, SNAI1, SNX32, SOCS1, SOCS2, SOST, SOWAHB, SOX9, SPAG8, SQSTM1, SRPX2, ST8SIA4, STX19, TAGLN, TAS1R3, TBXA2R, TFPI2, TGFB2, TLL1, TLR1, TLR6, TMEM154, TNFRSF10A, TNFSF9, TNNC1, TNNI2, TNXB, TREH, TRIB1, TRPM6, TSPAN7, TSTD1, UGT3A2, UPF3B, UPK1A, UPK2, UPP1, VGF, VIM, WFIKKN1, WNT10A, WSCD1, XDH, YJEFN3, YPEL4, ZCCHC12, ZCWPW1, ZFP36, ZFP36L2, ZNRF3

Column: 716TabS1-S7.xlsx-Supplementary_Table_S3-Supplementary_Table_S3_Genes_related_to_ESCC_prognosis
Genes (982): AACS, AAGAB, AASDHPPT, ABCC3, ABCF1, ABHD17B, ABI3, ABTB1, ACAP1, ACBD4, ACE, ACKR5, ACSM5, ADAM12, ADAMTSL1, ADAP2, ADD2, ADGRG1, ADH7, ADHFE1, ADPRH, AFAP1, AGL, AGPAT3, AGPAT5, AKAP8L, AKR7A3, ALG14, ALG8, ALKBH2, ALKBH8, ALOX5AP, ANAPC15, ANG, ANKLE2, ANKRD18B, ANKRD20A1, ANXA5, AOAH, AP2A1, AP3S1, APOD, APTX, AQP1, ARFRP1, ARHGAP22, ARHGEF18, ARHGEF33, ARHGEF39, ARID3C, ARID5B, ARL16, ARL3, ARPC1B, ARSD, ASRGL1, ASXL1, ASXL2, ATAD2, ATG14, ATM, ATOH8, ATP10B, ATP11B, ATP6V0A1, ATP6V0E2, ATRNL1, AUP1, AURKA, AXL, B3GALT9, BAALC, BACE1, BANK1, BATF3, BBS2, BCL9L, BECN1, BEND5, BEND6, BIN3, BIVM, BMI1, BMP1, BRAF, BRIX1, BSPRY, C14orf132, C19orf53, C19orf81, C1QL4, C1QTNF12, C1orf159, C1orf174, C1orf54, C2CD4B, C5orf34, C6orf120, C6orf132, CA11, CAAP1, CALML3, CAMK1, CAMK1D, CAPN12, CAPN8, CBL, CCDC15, CCDC163, CCDC22, CCDC25, CCDC88C, CCDC92B, CCL17, CCL24, CCM2L, CCNL1, CCNL2, CCRL2, CCT5, CCT6A, CCT8, CD180, CD2, CD28, CD300LB, CD52, CD79B, CD99L2, CDC50A, CDCA2, CDCA4, CDH12, CDH5, CDIN1, CDK20, CDK6, CDK8, CDR2, CDS1, CECR2, CENPE, CEP128, CEP170B, CEP295, CEP57, CFAP410, CHCHD1, CHCHD7, CHEK1, CHMP2A, CHMP7, CHORDC1, CHRDL1, CHRNA5, CHRNB4, CHTF18, CIMIP2C, CLASP1, CLDN11, CLDN3, CLDN4, CLDN7, CLEC14A, CLEC5A, CLMP, CLP1, CLSPN, CLYBL, CMBL, CMTM5, CNN2, CNNM4, CNOT7, COA7, COG1, COL9A3, COMMD7, COX4I2, CPD, CPNE5, CPSF2, CPSF3, CRELD2, CRHR1, CRK, CSAG2, CSAG3, CSE1L, CSF1R, CSGALNACT2, CSMD3, CSNK1G2, CSTPP1, CTC1, CTSF, CTTN, CUEDC2, CUL5, CWC22, CXCR6, CYB561D2, CYFIP2, CYP17A1, CYP4F3, CYRIA, CYTH2, CYTH3, DAP, DAZAP1, DBF4, DCAF10, DCAF15, DCLRE1B, DCTN5, DCTN6, DCUN1D5, DDIAS, DDIT4L, DDN, DDX10, DDX18, DDX24, DDX39A, DDX5, DDX6, DEPDC1, DEPDC1B, DEPDC4, DEPDC7, DGKG, DHX33, DHX37, DIPK2B, DIRAS1, DLGAP5, DLL4, DLST, DNAH11, DNAJC2, DNAJC27, DNMT1, DOCK5, DRC4, DTNA, DUSP16, DUSP6, DYNC2LI1, DYSF, DYTN, DZANK1, ECEL1, ECH1, ECSCR, EFHB, EFR3A, EIF1AD, EIF2B1, EIF4G3, ELAVL2, ELP3, EMC10, EMC3, EMSY, ENTPD3, ENTPD4, ENTPD5, ENTR1, EOLA2, EPHB1, EPO, EQTN, ERGIC2, ETFB, EXOC3L1, EXTL2, FAF1, FAM124A, FAM124B, FAM133B, FAM167B, FAM76B, FAM91A1, FANCG, FBRSL1, FBXL3, FBXL8, FBXO9, FBXW4, FCAR, FCF1, FCGRT, FCRL3, FCRLA, FCSK, FERMT3, FEZ1, FGD4, FGF18, FIZ1, FKBP14, FKBP9, FLCN, FLRT2, FLT4, FMNL2, FN3K, FNDC11, FNDC3A, FOS, FOXD4L5, FOXF1, FOXK1, FOXN1, FOXQ1, FOXRED1, FOXS1, FRG2B, FRZB, FSCN1, FUT4, GAA, GAB3, GABARAPL2, GABRA5, GABRD, GADD45G, GAL3ST2, GALNT18, GART, GATC, GBA1, GCC1, GCK, GDPD4, GDPGP1, GEMIN8, GFRA2, GGACT, GGCX, GGNBP2, GIMAP6, GINS4, GJA4, GLMN, GLP1R, GLRX, GNA14, GNAZ, GNG12, GNG7, GNMT, GOLGA5, GOLPH3, GOT1, GOT2, GPC6, GPER1, GPR35, GPR37, GPR55, GPR82, GPR87, GREB1, GRXCR2, GSTM5, GTSF1L, GUF1, GYG1, GYPC, H2BC21, H3C11, HABP2, HADH, HAGH, HAGHL, HECTD2, HERPUD1, HFE, HIGD1A, HIP1, HLX, HMX2, HNRNPDL, HOMER1, HOXA11, HOXA2, HPS6, HPSE2, HS3ST5, HS6ST3, HSD17B14, HSD17B3, HSDL1, HSF4, HSFX1, HYKK, ICA1L, ICAM5, ICE2, ID2, ID3, IFRD2, IGBP1, IKBIP, IL11, IL17RE, IL24, IL31RA, IL5, ILF3, INA, INCENP, ING4, INHBA, INO80, INPP4B, INTS10, INTS13, IP6K2, IPO8, IRAK1, IRS1, ISOC2, IST1, ITIH6, ITPK1, ITPRIPL1, JPT2, JRKL, KANK3, KATNB1, KCNE3, KCNH2, KCNH6, KCNJ10, KCNK4, KCNK5, KDELR3, KDM4D, KIAA0040, KIAA0586, KIAA1755, KIF18A, KIF20A, KIF20B, KIF7, KIRREL1, KLC4, KLF15, KLHL17, KLHL28, KLK14, KLRB1, KNL1, KPNA6, KRI1, KRTAP4-1, KRTAP5-10, KYAT3, LBX1, LCP2, LDLR, LDLRAD4, LGALS9, LHX1, LIG1, LIMS2, LMNB2, LOC102724023, LPP, LRGUK, LRIG2, LRMDA, LRRCC1, LRWD1, LSP1, LTA, LTC4S, LUZP1, LY75, LYAR, LYRM2, LYRM9, M1AP, MAGEA11, MAGEA6, MAGEB2, MAK16, MALT1, MAP4K1, MAP6, MAP7D2, MAPK11, MAPK8IP3, MARVELD3, MASTL, MCPH1, MDC1, MDN1, MED25, MEIS2, MELK, METTL27, MEX3D, MFAP5, MFN1, MGST2, MICALL2, MICU1, MINDY4B, MKRN1, MLLT10, MLYCD, MMACHC, MMS22L, MOCS2, MORN4, MPP4, MRGBP, MRM3, MRPL17, MRPS35, MRTO4, MSI1, MSRB3, MSTN, MT1E, MT2A, MTA2, MTFR1, MTMR2, MTO1, MTREX, MTRR, MYADM, MYBPHL, MYC, MYH11, NAA60, NAGPA, NAIF1, NAMPT, NBAS, NBEAL1, NBN, NBPF11, NCAPD3, NCAPG, NCF2, NCF4, NDE1, NECTIN4, NEK1, NEK6, NEMP2, NEUROG1, NF1, NFATC2IP, NFX1, NIF3L1, NOC3L, NOL10, NOL3, NOVA2, NPAT, NPDC1, NPIPA3, NPIPB15, NPIPB5, NPIPB6, NR2C1, NR3C2, NRXN3, NSDHL, NSMCE3, NSUN2, NSUN3, NTMT1, NUCB1, NUDCD1, NUDT12, NUDT16L1, NUP188, NUP37, NUTM2G, NXPH3, ODAD4, OIP5, OPN3, OR11H6, OR2A14, ORC1, ORC5, ORMDL1, OSCP1, OSGIN2, OSR1, OSR2, OSTCP2, OTUD1, OTULIN, P2RY14, P3H4, P4HA1, PABIR2, PACSIN1, PAFAH1B2, PAIP1, PALB2, PARP15, PATL1, PBK, PCDHB7, PCYT2, PDAP1, PDCD5, PDE12, PDE1B, PDE6B, PDGFC, PDK4, PDLIM2, PDZD4, PEX11B, PGAP2, PHF3, PHF5A, PHF8, PIEZO2, PIGL, PIGO, PLA2G4C, PLAA, PLAC1, PLAC9, PLEKHA1, PLEKHB2, PLEKHG6, PLOD3, PLVAP, PLXNB3, PNKP, PNMA1, PODXL2, POFUT3, POFUT4, POGLUT3, POLH, POLR3D, POLR3G, POLRMT, PPAN-P2RY11, PPM1J, PPP1R18, PPP1R36, PPP1R3E, PPP2R1A, PPP2R2B, PRDM13, PRIM1, PRKAA1, PRMT3, PRR11, PRR15L, PRR35, PRRC2C, PSAPL1, PSMA1, PSMA4, PSMC1, PSMC2, PSMD5, PTCHD4, PTDSS2, PTGIS, PTGR2, PTN, PTPN12, PTPRO, PTTG1, PTX4, PUS10, PUS3, PWP1, R3HCC1, RAB23, RAB39B, RAB40B, RAB9B, RABL2A, RAD21, RAD54B, RAMP2, RAMP3, RBCK1, RBM10, RBM15, RBM46, RBM8A, RCC1, RCC2, RDX, RECQL, REEP1, REEP3, RGMA, RGP1, RGS20, RHBDL3, RHPN1, RIN1, RING1, RLN2, RNASE6, RNF144B, RNF145, RNF214, RNF24, RNF26, RNF34, RNF39, RORB, RPL7L1, RPP30, RPS6KA4, RPUSD4, RSL1D1, RSPH9, RTCA, RTKN, RTL5, RUMY2, RUNDC3A, RXRG, S100B, S1PR1, SACK1E, SANBR, SAP130, SAP18, SARS2, SASH3, SAT1, SCARF1, SCGB3A1, SCLT1, SCN3B, SCP2, SCRN3, SCUBE1, SDF4, SDR42E1, SEC22B, SEC61G, SELENOK, SEPTIN3, SEPTIN7, SERP1, SERP2, SERPINB12, SERPINB8, SETD1A, SGO2, SH2D3C, SH3BGR, SH3TC2, SHCBP1L, SHOC1, SIDT2, SIGLEC11, SIK2, SKAP1, SLAIN1, SLC12A4, SLC16A2, SLC20A1, SLC23A2, SLC25A17, SLC25A18, SLC25A20, SLC25A30, SLC25A37, SLC26A1, SLC30A7, SLC35F2, SLC40A1, SLC44A5, SLC45A2, SLC5A12, SLC66A3, SLC6A15, SLC7A6, SLCO2B1, SLF1, SMAD9, SMC6, SMIM43, SMPD2, SMU1, SNURF, SOAT1, SOX3, SPEN, SPI1, SPTB, SPTLC3, SPTSSB, SQSTM1, SRBD1, SRL, SRRM1, SSR4, ST8SIA3, STAMBPL1, STARD6, STIL, STX19, SUGCT, SULT1B1, SURF4, SYNGR2, TACC2, TACR2, TACSTD2, TADA1, TAF1D, TAF3, TAGAP, TALDO1, TAS2R38, TAS2R46, TBC1D20, TBCD, TBCK, TCF15, TCFL5, TCOF1, TDP2, TEAD1, TEK, TENM3, TERF2IP, TESPA1, TEX13B, TFAP2A, TFPI2, THBS2, TIGD3, TIGD7, TIPE2, TIPIN, TLDC2, TM4SF1, TMED5, TMED7, TMEM117, TMEM185A, TMEM44, TMEM64, TMEM69, TMEM74B, TMEM9, TMIGD3, TMOD1, TMSB15B, TMSB4Y, TNFRSF10B, TNFRSF10D, TNFSF10, TNK2, TNRC6A, TNS1, TPBG, TPI1, TPX2, TRADD, TRAPPC2B, TREML2, TREX2, TRIAP1, TRIO, TRMT1, TRMT11, TRMT2B, TRMT44, TRPA1, TSLIG3A, TSN, TSPO2, TSR1, TSSK1B, TTC22, TTI1, TTK, TTL, TUBB2B, TUBB4A, TUBGCP4, TUSC3, TVP23B, TYROBP, TYW1B, UBE4A, UBL5, UBQLN2, UBQLNL, UBR4, UCHL5, UCP2, UCP3, USP28, USP9Y, UTP20, UTP23, VANGL1, VAX2, VCX3B, VEGFD, VIPAS39, VIPR1, VPS37B, VPS37C, VPS9D1, VRK1, VSTM2L, VWF, WAS, WDHD1, WDR18, WDR3, WDR70, WDTC1, WHAMM, WIPF3, WSCD2, WWC2, YAE1, YAP1, YIPF7, YLPM1, YME1L1, YPEL3, YPEL5, ZAN, ZBED2, ZBTB2, ZC2HC1A, ZC3H12C, ZC3H14, ZCCHC17, ZCCHC7, ZDHHC21, ZFPL1, ZFY, ZFYVE21, ZGPAT, ZKSCAN5, ZNF106, ZNF135, ZNF155, ZNF175, ZNF211, ZNF274, ZNF277, ZNF284, ZNF334, ZNF419, ZNF586, ZNF587B, ZNF609, ZNF668, ZNF697, ZNF784, ZNF799, ZNF839, ZNF853, ZNG1E, ZNHIT6, ZSCAN22, ZSCAN31, ZWILCH

Column: 716TabS1-S7.xlsx-Supplementary_Table_S6-Supplementary_Table_S6_catRAPID_database-predicted_RBPs_that_could_interact_with_lincRNA-P21_ranking_0_8
Genes (94): ACIN1, ADAR, AGGF1, AGO1, AGO2, CBX7, CELF1, CELF4, CELF5, CNBP, CPEB2, CSTF2, DDX19B, DDX59, DGCR8, DKC1, EIF4G2, ELAVL1, ELAVL2, ELAVL3, ELAVL4, ENOX1, FAM120A, FASTKD2, FMR1, FUS, FXR1, FXR2, G3BP1, GNL3, GTF2F1, HLTF, HNRNPF, HNRNPH1, HNRNPH2, HNRNPH3, HNRNPLL, HNRNPM, HNRNPU, HNRNPUL1, ID1, IGF2BP1, IGF2BP2, IGF2BP3, IGHMBP2, ILF3, KHDRBS2, KHDRBS3, KHSRP, LARP4, LIN28A, LIN28B, MBNL1, METTL14, NCBP2, NELFE, NKRF, NOVA1, NOVA2, NSUN2, PABPC1, PCBP1, PCBP2, QKI, RBM15, RBM15B, RBM25, RBM47, RBM6, RC3H1, SAMD4A, SF3A3, SLTM, SND1, SRP19, SRP54, SRSF3, SRSF4, SRSF5, SRSF6, SRSF9, SUGP2, TRA2A, TRNAU1AP, U2AF1, UNK, WTAP, XRCC6, XRN2, YBX1, YTHDC1, YTHDC2, ZFP36, ZNF346

Column: 716TabS1-S7.xlsx-Supplementary_Table_S7-Supplementary_Table_S7_StarBase_database-predicted_RBPs_that_could_interact_with_CDH5_mRNA
Genes (18): BCCIP, DGCR8, DKC1, EIF4A3, ELAVL1, EWSR1, FBL, FUS, HNRNPL, HNRNPM, IGF2BP2, SRSF1, SRSF10, SRSF3, SRSF7, TAF15, UPF1, YTHDC1
